Paper: PMC12455562 (part 2 of 2)
Gene lists read by software from the paper's tables and supplementary files (Rummagene). Names were converted to human gene symbols, whatever the organism studied; row order is not kept.

Column: cb5c00377_si_006.xlsx-6-Unnamed_2
Genes (27): AARS2, ACAT1, ALDH18A1, ALG1, ANP32E, AP3B1, CACYBP, CTSC, DHFR, EIF2D, FHL1, FUS, GEMIN5, GLO1, KIF2A, NPEPPS, PDHA1, RNH1, RPS21, RPS28, SEC13, SLIRP, SRSF6, TBCB, TTC1, TXNRD1, UQCRC2

Column: cb5c00377_si_007.xlsx-7-Unnamed_22
Genes (950): A2M, AARS1, AASDHPPT, ABCD3, ABCE1, ABCF1, ABCF2, ABCF3, ABI2, ACAA2, ACACA, ACAT1, ACBD3, ACLY, ACO2, ACOT1, ACOT7, ACP1, ACSL4, ACTB, ACTL6A, ACTN1, ACTN4, ADH5, ADRM1, AFP, AGK, AHCY, AHCYL1, AHSA1, AIFM1, AIMP1, AIMP2, AKAP12, AKR1B1, ALB, ALDH18A1, ALDH2, ALDH7A1, ALDOA, ALYREF, ANAPC7, ANKHD1, ANKRD17, ANP32A, ANP32B, ANP32E, ANXA1, ANXA2, ANXA5, ANXA6, AP1G1, AP3B1, APEH, APEX1, API5, APRT, ARCN1, ARF3, ARF4, ARG1, ARL6IP5, ARPC1A, ARPC2, ARPC4, ASNS, ATAD3A, ATIC, ATP1A1, ATP1B3, ATP2A2, ATP5F1B, ATP5F1C, ATP5F1D, ATP5PO, ATP6V0C, ATP6V1A, ATXN10, ATXN2L, AZGP1, BAG2, BCAP31, BLMH, BOP1, BTF3, BUB3, BYSL, BZW2, C11orf98, C1QBP, CA2, CACYBP, CAD, CALML5, CALR, CALU, CANX, CAP1, CAPN1, CAPN2, CAPRIN1, CAPZA1, CAPZB, CASP14, CAT, CBFB, CBR1, CBS, CCDC47, CCDC6, CCDC86, CCT3, CCT4, CCT5, CCT6A, CCT7, CCT8, CDC37, CDC5L, CDK1, CDK2, CDK4, CDSN, CFDP1, CFL1, CHCHD3, CHD4, CHORDC1, CISD2, CKAP4, CKAP5, CKB, CLIC1, CLNS1A, CLPB, CLPTM1, CLUH, CNOT1, COPA, COPB1, COPB2, COPG1, COPG2, COPS4, COPS5, COPZ1, CORO1B, COTL1, CPNE1, CPSF2, CRYZ, CS, CSDE1, CSE1L, CSNK2B, CSTA, CSTB, CTNNA1, CTNNA2, CTPS1, CTSD, CTSV, CUL1, CUL2, CUL3, CUL4B, CYB5R3, CYC1, CYCS, CYFIP1, DARS1, DCD, DCTN1, DCTN2, DDB1, DDOST, DDX1, DDX17, DDX20, DDX21, DDX23, DDX39A, DDX3X, DDX42, DDX46, DDX47, DDX5, DDX6, DEK, DHCR7, DHX15, DHX30, DHX9, DIAPH1, DIS3, DLAT, DLD, DLST, DNAJA2, DNAJB1, DNAJB11, DNAJC11, DNM2, DNMT1, DRG1, DRG2, DSC1, DSC3, DSG1, DSP, DUT, DYNC1H1, DYNC1LI1, ECHS1, EDC4, EEF1A1, EEF1A2, EEF1B2, EEF1D, EEF1G, EEF2, EFTUD2, EIF1AX, EIF2A, EIF2S1, EIF2S2, EIF2S3, EIF3A, EIF3B, EIF3CL, EIF3D, EIF3E, EIF3F, EIF3G, EIF3H, EIF3I, EIF3J, EIF3L, EIF4A1, EIF4A3, EIF4B, EIF4G1, EIF4G2, EIF4G3, EIF4H, EIF5, EIF5B, ELAC2, ELAVL1, EMC2, EPB41L2, EPHX1, EPRS1, ERCC6L, ERP44, ESD, ESYT1, ETF1, ETFB, EWSR1, EXOSC10, EXOSC4, EXOSC9, EZR, FABP5, FAF2, FAM120A, FANCI, FARSA, FARSB, FASN, FEN1, FERMT2, FH, FHL1, FKBP4, FLG, FLG2, FLNA, FLNB, FMR1, FSCN1, FTH1, FUBP1, FUBP3, FUS, FXR1, FXR2, G3BP1, G3BP2, G6PD, GAPVD1, GART, GDI1, GDI2, GEMIN5, GET3, GFM1, GIGYF2, GLRX3, GLUD1, GLUL, GMPS, GNAS, GNB1, GNL3, GNL3L, GOPC, GOT2, GPHN, GPI, GRWD1, GSDMA, GSK3A, GSN, GSPT1, GSTO1, GSTP1, GTF2F2, GTF2I, GYS1, H1-10, H1-4, H2AC20, H2BC21, HACD3, HADHA, HADHB, HARS1, HBS1L, HCFC1, HDAC1, HDAC2, HDGF, HDLBP, HELLS, HEXIM1, HK1, HM13, HMGB1, HMGB2, HMGCS1, HNRNPA0, HNRNPA2B1, HNRNPAB, HNRNPC, HNRNPD, HNRNPH1, HNRNPK, HNRNPL, HNRNPM, HNRNPU, HNRNPUL2, HPRT1, HRNR, HSD17B10, HSD17B12, HSD17B4, HSP90AA1, HSP90AB1, HSP90B1, HSPA14, HSPA1A, HSPA4, HSPA4L, HSPA5, HSPA6, HSPA9, HSPD1, HSPE1, HSPH1, HTATSF1, HUWE1, HYOU1, IARS1, IDE, IDH1, IGF2BP1, IGF2BP2, IGF2BP3, IGF2R, IGLL5, IK, ILF2, ILF3, IMMT, IMPDH1, IMPDH2, IPO4, IPO5, IPO7, IPO9, IQGAP1, IRS4, JUP, KARS1, KCTD12, KDM3B, KHSRP, KIF5B, KPLCE, KPNA2, KPNB1, KPRP, KRT1, KRT10, KRT13, KRT14, KRT16, KRT17, KRT2, KRT23, KRT38, KRT5, KRT6A, KRT6B, KRT6C, KRT71, KRT75, KRT77, KRT78, KRT80, KRT9, KTN1, LAP3, LARP1, LARS1, LBR, LDHB, LETM1, LMAN2, LPCAT1, LRPPRC, LRRC47, LRRC59, LRRFIP1, LTA4H, LTF, LTV1, LUC7L, LUC7L2, LYZ, MAGED2, MAP2K1, MAPRE1, MAPRE2, MARCKSL1, MARS1, MAT2A, MAT2B, MATR3, MCCC1, MCCC2, MCM2, MCM3, MCM4, MCM5, MCM6, MCM7, MCMBP, MDH1, MDH2, METAP2, MIA3, MIF, MOGS, MON2, MRE11, MRPL12, MRPL15, MRPL24, MRPL39, MRPL43, MRPL9, MRPS23, MRPS5, MRTO4, MSH2, MSH6, MSN, MT-CO2, MT-ND1, MTA2, MTCH2, MTDH, MTHFD1L, MUCL1, MYH10, MYH9, MYL12B, MYL6, NAA10, NAA15, NAMPT, NAP1L1, NAP1L4, NARS1, NASP, NAXE, NCAPD2, NCAPG, NCAPH, NCBP1, NCKAP1, NDUFS1, NDUFS2, NEMF, NME1, NMT1, NNT, NOB1, NOMO2, NONO, NOP56, NPEPPS, NPM1, NSF, NSUN2, NUCKS1, NUCLEOLIN, NUDC, NUDT21, NUDT5, NUFIP2, NUP133, NXN, OAT, OGT, OPA1, OSBP, OTUB1, OTUD4, OXSR1, P4HB, PA2G4, PABPC4, PAICS, PAPOLA, PAPSS2, PARK7, PARP1, PBK, PC, PCBP1, PCCA, PCCB, PCMT1, PCNA, PCNP, PDAP1, PDCD5, PDCD6IP, PDCL3, PDHA1, PDHB, PDIA3, PDIA4, PDIA6, PDS5A, PEBP1, PFAS, PFDN2, PFDN6, PFKL, PFKM, PFN1, PFN2, PGAM1, PGAM5, PGD, PGK1, PGRMC1, PGRMC2, PHAX, PHB1, PHB2, PHF6, PHGDH, PIP, PITPNB, PKM, PKN2, PKP1, PLS3, PMPCA, PNP, POF1B, POLR1C, POLR2B, POLR3A, POR, PPA1, PPAT, PPIA, PPIB, PPID, PPM1G, PPP1CB, PPP1CC, PPP1R7, PPP2CB, PPP2R1A, PPP2R2A, PPP6C, PPP6R3, PRDX1, PRDX2, PRDX3, PRDX4, PRDX6, PRKACA, PRKAR2A, PRKCD, PRKCSH, PRKDC, PRMT5, PRPF19, PRPF8, PRPS2, PRPSAP2, PRRC2A, PRRC2C, PSAT1, PSIP1, PSMA1, PSMA2, PSMA3, PSMA4, PSMA6, PSMB1, PSMB3, PSMB4, PSMB5, PSMB6, PSMC1, PSMC2, PSMC3, PSMC4, PSMC6, PSMD1, PSMD11, PSMD12, PSMD13, PSMD14, PSMD2, PSMD3, PSMD4, PSMD6, PSMD8, PSMG2, PSPC1, PTBP1, PTCD3, PTGES3, PUF60, PWP1, PYGB, PYGL, QARS1, QNG1, RAB10, RAB14, RAB1B, RAB3GAP1, RAB3GAP2, RAB4A, RAB5C, RAB7A, RAB8A, RAB8B, RAB9A, RACK1, RAD50, RAN, RANBP1, RANGAP1, RARS1, RBBP4, RBM8A, RCC1, RCC2, RFC5, RHOT2, RNF20, RNH1, RPA2, RPAP3, RPL10A, RPL11, RPL13, RPL13A, RPL14, RPL17, RPL18, RPL18A, RPL19, RPL21, RPL22, RPL23, RPL23A, RPL24, RPL26, RPL27, RPL27A, RPL28, RPL29, RPL3, RPL30, RPL31, RPL32, RPL34, RPL35, RPL35A, RPL36, RPL36A, RPL37A, RPL38, RPL4, RPL5, RPL6, RPL7, RPL7A, RPL8, RPLP0, RPLP1, RPLP2, RPN1, RPN2, RPP30, RPS10, RPS11, RPS12, RPS13, RPS14, RPS15A, RPS16, RPS17, RPS18, RPS19, RPS2, RPS20, RPS21, RPS23, RPS25, RPS26, RPS27, RPS27A, RPS28, RPS3, RPS3A, RPS4X, RPS5, RPS6, RPS7, RPS8, RPS9, RPSA, RRM1, RSL1D1, RTCB, RTN4, RTRAF, RUVBL1, RUVBL2, S100A7, S100A8, S100A9, SAFB, SAMM50, SAR1A, SARS1, SBDS, SBSN, SEC23A, SEC24C, SEC31A, SEC63, SEPTIN2, SEPTIN6, SEPTIN7, SEPTIN9, SERBP1, SERPINB12, SERPINB3, SERPINB4, SERPINB7, SERPINH1, SET, SF1, SF3A1, SF3A3, SF3B2, SF3B6, SFPQ, SFXN1, SHMT1, SLC16A1, SLC25A11, SLC25A13, SLC25A3, SLC25A5, SLC25A6, SLC3A2, SLC7A5, SLK, SMARCA5, SMARCC1, SMC1A, SMC3, SMC4, SNCA, SND1, SNRNP200, SNRPD1, SNRPD2, SNRPE, SNX12, SNX5, SNX6, SPAG9, SPCS2, SPRR1B, SRM, SRP68, SRP72, SRPK1, SRPRA, SRPRB, SRRM2, SRRT, SRSF11, SRSF3, SRSF6, SSB, SSBP1, SSR1, SSRP1, ST13, STAU1, STIP1, STK24, STOML2, STRAP, STT3A, STT3B, STUB1, SUB1, SUPT16H, SURF4, SYNCRIP, TAGLN2, TALDO1, TARDBP, TARS1, TARS2, TARS3, TCERG1, TCP1, TGM1, TGM3, THOC3, THUMPD1, TIMM44, TIMM50, TKT, TLN1, TM9SF2, TMED9, TMEM33, TMF1, TMPO, TMX1, TOMM40, TOMM70, TOP1, TOP2A, TOR1AIP1, TPM3, TPR, TRAP1, TRIM28, TRIP13, TSR1, TTLL12, TUBA1B, TUBA1C, TUBB, TUBB1, TUBB2B, TUBB4B, TUBB6, TUBB8, TUBG1, TWF2, TXLNA, TXN, TXNDC5, TXNDC9, TXNRD1, U2AF2, UAP1, UBA1, UBA2, UBAP2L, UBE2L3, UBE2M, UBE2NL, UBE2O, UBE2V1, UBR4, UCHL1, UCHL3, UCKL1, UMPS, UNC45A, UPF1, UQCRC1, UQCRC2, UQCRFS1, USO1, USP10, USP14, USP9X, VARS1, VCL, VCP, VDAC1, VDAC2, VDAC3, VPS26A, VPS35, VPS4A, VRK1, WDHD1, WDR1, WDR77, XPO1, XRCC5, XRCC6, XRN2, YARS1, YBX1, YTHDF2, YWHAB, YWHAG, YWHAH, YWHAQ, ZC3H15, ZC3HAV1, ZW10

Column: cb5c00377_si_007.xlsx-7-Unnamed_24
Genes (822): A2M, AARS1, AASDHPPT, ABCD3, ABCE1, ABCF2, ABCF3, ABI2, ACAA2, ACAT1, ACBD3, ACO2, ACOT1, ACOT7, ACSL4, ACTB, ADH5, ADRM1, AFP, AHCYL1, AHSA1, AIFM1, AIMP1, AIMP2, AKAP12, AKR1B1, ALB, ALDH18A1, ALDH2, ALDH7A1, ALDOA, ANKHD1, ANKRD17, ANP32A, ANP32B, ANP32E, ANXA1, ANXA2, ANXA5, ANXA6, AP3B1, APEH, APEX1, ARCN1, ARF3, ARF4, ARG1, ARL6IP5, ARPC1A, ARPC2, ARPC4, ASNS, ATIC, ATP1A1, ATP1B3, ATP2A2, ATP5F1B, ATP5F1D, ATP5PO, ATP6V0C, ATP6V1A, ATXN10, ATXN2L, AZGP1, BAG2, BCAP31, BLMH, BUB3, BYSL, BZW2, C11orf58, C11orf98, C1QBP, CA2, CACYBP, CAD, CALML5, CALR, CALU, CAP1, CAPN1, CAPN2, CAPZA1, CASP14, CAT, CBFB, CBR1, CBS, CCDC6, CCDC86, CCT4, CCT5, CCT7, CCT8, CDC37, CDC5L, CDK1, CDK4, CFDP1, CFL1, CHCHD3, CHD4, CISD2, CKAP4, CKAP5, CKB, CLNS1A, CLPB, CLPTM1, CLUH, CNOT1, COPA, COPB1, COPB2, COPG1, COPG2, COPS4, COPS5, COPZ1, CORO1B, COTL1, CPNE1, CPSF2, CRYZ, CS, CSDE1, CSTA, CSTB, CTNNA1, CTNNA2, CTPS1, CTSD, CTSV, CUL1, CUL3, CYB5R3, CYC1, CYCS, DARS1, DCD, DCTN1, DCTN2, DDB1, DDOST, DDX1, DDX17, DDX20, DDX21, DDX23, DDX39A, DDX3X, DDX42, DDX46, DDX47, DDX5, DDX6, DEK, DHCR7, DHX15, DHX30, DHX9, DIAPH1, DIS3, DLAT, DLD, DLST, DNAJA2, DNAJB1, DNAJB11, DNAJC11, DNMT1, DRG1, DRG2, DSC1, DSC3, DSG1, DSP, DUT, DYNC1H1, DYNC1LI1, ECHS1, EDC4, EEF1A1, EEF1A2, EEF1G, EEF2, EFTUD2, EIF1AX, EIF2A, EIF2S1, EIF2S2, EIF2S3, EIF3A, EIF3B, EIF3CL, EIF3D, EIF3E, EIF3F, EIF3G, EIF3H, EIF3I, EIF3J, EIF3L, EIF4A1, EIF4A3, EIF4B, EIF4G2, EIF4G3, EIF5, EIF5B, ELAC2, ELAVL1, EMC2, EPB41L2, EPHX1, EPRS1, ERCC6L, ERP44, ESD, ESYT1, ETF1, ETFB, EWSR1, EXOSC10, EXOSC4, EXOSC9, EZR, FABP5, FAF2, FARSA, FARSB, FASN, FEN1, FERMT2, FH, FKBP4, FLG, FLG2, FLNA, FLNB, FMR1, FSCN1, FTH1, FUBP1, FUS, FXR2, G3BP1, G3BP2, GANAB, GAPVD1, GDI1, GEMIN5, GET3, GFM1, GIGYF2, GLRX3, GLUD1, GLUL, GMPS, GNAS, GNB1, GNL3, GNL3L, GOPC, GOT2, GPHN, GPI, GRWD1, GSDMA, GSK3A, GSN, GSPT1, GSTO1, GSTP1, GTF2F2, GTF2I, GYS1, H1-10, H1-4, H2AC20, H2BC21, HACD3, HADHA, HADHB, HARS1, HBS1L, HCFC1, HDAC1, HDAC2, HDGF, HDLBP, HELLS, HEXIM1, HK1, HMGB1, HMGB2, HMGCS1, HNRNPA0, HNRNPA2B1, HNRNPD, HNRNPK, HNRNPM, HNRNPU, HNRNPUL2, HPRT1, HRNR, HSD17B12, HSD17B4, HSP90AA1, HSP90AB1, HSP90B1, HSPA14, HSPA4, HSPA4L, HSPA5, HSPA6, HSPA9, HSPD1, HSPE1, HSPH1, HTATSF1, HUWE1, IARS1, IDE, IDH1, IGF2BP1, IGF2BP2, IGF2BP3, IGF2R, IGLL5, IK, ILF2, ILF3, IMMT, IMPDH1, IMPDH2, IPO5, IPO7, IPO9, IQGAP1, IRS4, JUP, KARS1, KCTD12, KDM3B, KHSRP, KIF5B, KPLCE, KPNA2, KPNB1, KPRP, KRT1, KRT10, KRT13, KRT14, KRT16, KRT17, KRT2, KRT38, KRT5, KRT6A, KRT6B, KRT6C, KRT71, KRT75, KRT77, KRT78, KRT80, KRT9, KTN1, LAP3, LARP1, LARS1, LBR, LDHB, LETM1, LMAN2, LPCAT1, LRPPRC, LRRC47, LRRC59, LTF, LTV1, LUC7L, LUC7L2, LYZ, MAGED2, MAP2K1, MAPRE1, MAPRE2, MARCKSL1, MARS1, MAT2A, MAT2B, MATR3, MCCC1, MCCC2, MCM2, MCM3, MCM4, MCM5, MCM6, MCM7, MDH1, MDH2, METAP2, MIA3, MOGS, MON2, MRE11, MRPL12, MRPL15, MRPL24, MRPL39, MRPL9, MRPS23, MRPS5, MRTO4, MSH6, MSN, MTA2, MTDH, MTHFD1L, MUCL1, MYH10, MYL12B, MYL6, NAA15, NAMPT, NAP1L1, NARS1, NASP, NAXE, NCAPD2, NCAPG, NCAPH, NCBP1, NDUFS2, NEMF, NME1, NMT1, NNT, NOB1, NOMO2, NONO, NOP56, NPEPPS, NPM1, NSUN2, NUCKS1, NUCLEOLIN, NUDC, NUDT21, NUDT5, NUFIP2, NUP133, NXN, OGT, OPA1, OSBP, OTUB1, OTUD4, OXSR1, P4HB, PA2G4, PABPC4, PAICS, PAPOLA, PAPSS2, PARK7, PARP1, PBK, PC, PCBP1, PCCA, PCCB, PCMT1, PCNA, PCNP, PDAP1, PDCD5, PDCD6IP, PDCL3, PDHA1, PDHB, PDIA3, PDIA4, PDIA6, PEBP1, PFAS, PFDN2, PFKM, PFN1, PGAM1, PGD, PGK1, PGRMC1, PGRMC2, PHAX, PHB1, PHB2, PHGDH, PIP, PITPNB, PKM, PKN2, PKP1, PLS3, PMPCA, PNP, POLR1C, POLR2B, POLR3A, POR, PPA1, PPAT, PPIA, PPIB, PPID, PPM1G, PPP1CB, PPP1R7, PPP2CB, PPP2R1A, PPP2R2A, PPP6C, PRDX1, PRDX2, PRDX3, PRDX4, PRDX6, PRKAR2A, PRKCD, PRKCSH, PRKDC, PRMT5, PRPF19, PRPS2, PRPSAP2, PRRC2C, PSMA2, PSMA4, PSMA6, PSMA7, PSMB1, PSMB4, PSMB6, PSMC1, PSMC2, PSMC3, PSMC6, PSMD1, PSMD11, PSMD13, PSMD14, PSMD2, PSMD3, PSMD6, PSMD8, PSMG2, PSPC1, PTCD3, PTGES3, PWP1, PYGB, QARS1, QNG1, RAB10, RAB14, RAB1B, RAB3GAP1, RAB3GAP2, RAB4A, RAB5C, RAB7A, RAB8A, RAB8B, RAB9A, RACK1, RAD50, RAN, RANBP1, RANGAP1, RARS1, RBBP4, RBM8A, RCC1, RFC5, RHOT2, RNF20, RPAP3, RPL10A, RPL11, RPL13, RPL13A, RPL14, RPL17, RPL18, RPL18A, RPL19, RPL21, RPL22, RPL23, RPL23A, RPL24, RPL26, RPL27, RPL27A, RPL28, RPL29, RPL3, RPL30, RPL31, RPL32, RPL34, RPL35, RPL35A, RPL36, RPL36A, RPL37A, RPL38, RPL4, RPL5, RPL6, RPL7, RPL8, RPL9, RPLP0, RPLP1, RPLP2, RPN1, RPN2, RPP30, RPS10, RPS11, RPS12, RPS13, RPS14, RPS15A, RPS16, RPS19, RPS2, RPS20, RPS21, RPS23, RPS26, RPS27, RPS27A, RPS28, RPS3A, RPS4X, RPS5, RPS6, RPS7, RPS8, RPSA, RRM1, RSL1D1, RTCB, RTN4, RTRAF, RUVBL2, S100A7, S100A8, S100A9, SAFB, SAMM50, SAR1A, SARS1, SBDS, SBSN, SEC23A, SEC24C, SEC31A, SEC63, SEPTIN2, SEPTIN7, SEPTIN9, SERPINB12, SERPINB3, SERPINB4, SERPINH1, SET, SF1, SF3A1, SF3A3, SF3B2, SF3B6, SFXN1, SHMT2, SLC25A11, SLC25A13, SLC25A5, SLC25A6, SLC3A2, SLC7A5, SLK, SMARCA5, SMARCC1, SMC1A, SMC2, SMC3, SMC4, SND1, SNRPD1, SNRPD2, SNRPE, SNX5, SNX6, SPAG9, SPCS2, SPRR1B, SRM, SRP68, SRP72, SRPRB, SRRM2, SRRT, SRSF11, SRSF3, SRSF6, SSB, SSR1, SSRP1, ST13, STAU1, STIP1, STK24, STOML2, STRAP, STT3A, STT3B, SUB1, SUPT16H, TAGLN2, TALDO1, TARS2, TARS3, TCP1, TGM3, THOC3, THUMPD1, TIMM44, TIMM50, TKT, TLN1, TM9SF2, TMED9, TMEM33, TMF1, TMPO, TMX1, TOMM40, TOMM70, TOP1, TOP2A, TOR1AIP1, TPR, TRAP1, TRIM28, TRIP13, TSR1, TTLL12, TUBA1B, TUBA1C, TUBB1, TUBB2B, TUBB4B, TUBB6, TUBB8, TUBG1, TWF2, TXLNA, TXNDC5, TXNDC9, TXNRD1, U2AF2, UAP1, UBA1, UBA2, UBE2L3, UBE2M, UBE2O, UBE2V1, UBR4, UCHL1, UCHL3, UMPS, UNC45A, UPF1, UQCRC1, UQCRC2, UQCRFS1, USO1, USP10, USP14, USP9X, VCL, VCP, VDAC1, VDAC2, VDAC3, VPS35, VPS4A, VRK1, WDHD1, WDR1, WDR77, XPO1, XRCC5, XRCC6, XRN2, YARS1, YBX1, YBX3, YWHAB, YWHAG, YWHAH, YWHAQ, ZC3H15, ZC3HAV1, ZW10

Column: cb5c00377_si_010.xlsx-10-Unnamed_1
Genes (20): BTF3, BZW1, CACYBP, HSP90AA1, HSP90AB1, LARP1, PABPC4, PHF6, PRMT5, PRRC2A, PSMD11, RANGAP1, RPL12, RPL23, RPLP1, SMC2, SRP54, ST13, TMX1, YTHDF2
